Gene lists read by software from the paper's tables and supplementary files (Rummagene). Names were converted to human gene symbols, whatever the organism studied; row order is not kept.

Genes (17): ATP6AP1, COL1A1, COL1A2, COL4A1, GNG5, GTF2I, ITGA1, ITGB3, LAMA2, MAPK3, NGFR, RALA, RELA, ROCK1, STAT3, THBS3, THBS4
Column: 41598_2020_Article_63932.nxml--Gene
Caption: In addition, key proteins MAPK3, RELA, STAT3, ROCK1, ITGB3, ITGA1, LAMA**2**  The TOP relative proteins ranked by the involved signaling pathway numbersMAPK3RELAGTF2ISTAT3ROCK1ITGB3GNG5COL4A1ITGA1COL1A2COL1A1RALALAMA2ATP6AP1NGFRTHBS3THBS4

Paper: PMC7176695
